Gene lists read by software from the paper's tables and supplementary files (Rummagene). Names were converted to human gene symbols, whatever the organism studied; row order is not kept.

Genes (1154): C6, IGFALS, ACTR2, CYBA, RBX1, CPT1A, WDR26, SERPINA1, SYK, DOCK2, MED10, TECR, ESYT1, LSM4, AGAP3, UTS2, STK10, ELF1, SERPINB4, SERPING1, SERPINA3, LCAT, DDX55, COA3, CCNL2, RBM6, SERPINA10, HOMER3, ILK, APOA2, FLII, CAMK2D, THOC7, KLF13, NXT2, DHX16, ENSA, RBM26, FLI1, FCGBP, TOP3B, SDF2, RBM8A, MTFR1L, RPAP3, SLFN5, TRIM21, SUN2, SERPINF1, HRG, TBL2, RNF7, TCERG1, PDLIM4, SCAF11, NDUFAB1, VPS25, DPP9, THEMIS2, RPRD1B, DAZAP1, POLR1F, TAB1, GGT1, SERPINC1, ITIH4, VPS35, RMND5A, CFB, WDR3, PLXNB2, ADGRE2, CAMP, IFIT3, NKTR, ATP6V1B2, AP3B1, WDR18, BABAM1, BCAS2, CHORDC1, WTAP, DAXX, MED28, CD2AP, RNASEH2A, CFH, CDK5RAP2, AMBRA1, CPSF2, RPL23, PSMB2, ENY2, DDX41, UBE2M, MAPRE1, HSD17B12, UQCRH, ABR, ISG15, CD33, DENND4B, DDX23, FMNL2, FETUB, DHX8, DPF2, SS18, FXR1, CAB39, DNAJB1, ACAT1, CERS2, ABCF2, IFRD1, ERICH1, COPB2, SRA1, SEH1L, IFIT1, NCCRP1, IRF2BP2, TPRKB, KLHL12, POP1, C1R, PTPN1, ARL6IP1, RALB, EXOSC1, EMILIN2, CHCHD2, VEZF1, TSR1, ARHGAP4, USP16, DDRGK1, GPX3, GOSR1, NDUFA5, DR1, MTX2, RDX, NDUFS3, ASPH, HADHB, TPP1, SQLE, LMF2, SIGMAR1, PFDN6, ZNF622, VIRMA, ACTL6A, DCP1A, CSTF2, SCCPDH, TM9SF3, NEMF, PUS1, LPCAT2, TAF6, GIGYF2, PSME1, TERF2IP, NIFK, RBM15B, RAB3GAP2, PAAF1, PSMB8, KIF2C, KRT1, NOMO2, HPCAL1, QSOX1, ASF1A, WASHC5, SBSN, TAF3, TBL3, KPNA1, GKAP1, BEND3, RO60, TMED9, AFM, IFI35, RASA1, CTBP1, AVEN, RFC3, NARS1, NSF, AP2A1, CBX5, LSM14B, BLOC1S5, C4B, ELMO2, PHRF1, ASF1B, BICRAL, B3GAT3, ARHGEF7, SEC61B, SMARCA4, CCAR1, VAV3, MGST3, MCM2, PCID2, ATP5F1D, LSM8, UPF3B, ITGB2, IPO4, PLG, ATP6V1F, MAP4K4, NAMPT, TSPYL5, TENT5A, VPS28, DAP3, REPS1, TMEM41B, PWP1, FARSA, POLR2H, TAPBP, UBE4A, FABP5, F12, C4A, HTATSF1, KLKB1, ABI1, CSTB, OLA1, CCDC25, C9, SRPK2, WDR33, CLPB, RTN3, SURF4, DHRS4, PDAP1, TUBGCP4, WDR82, CD163, RFX2, RPN2, SPCS3, CRYZL1, RPL37, TSLIG3B, PRAG1, NCOA5, OGFOD3, TXNL4A, FERMT3, PRPF4, AP2A2, CISD2, CSTF1, CLTA, TMEM167A, ZYX, C8orf33, CLK2, DCAF8, ITGB1, METAP2, WIPF1, S100A8, MPG, DNM1L, NES, CHCHD3, HPR, CKAP4, FERMT1, MRPL50, S100A10, ORC5, ITIH1, GOLGA2, ARPC5L, POLR2B, ORM2, SMARCC1, AP1B1, AKAP13, CD5L, PPFIA1, TJAP1, GNL3L, ELOC, VAT1, GATAD2A, CAAP1, POLR2E, ABCD3, MANF, UFL1, RTN1, IQGAP1, NUCB2, VAV1, WDR11, RAMAC, FMR1, MGST2, DHCR24, SNX9, MED7, MRPL40, EIF1AY, SLC25A5, PTPN6, NMT1, ARPC3, RPA2, C2, ATRX, NUP62, GLO1, TAF6L, SMARCD2, ASCC3, PPP2CB, HNRNPA1, PTCD3, KRAS, BOD1, EIF2AK2, UMPS, APOC1, EIF2B1, PCLO, CDK5RAP3, SLC4A2, NUDCD1, EAF1, BICRA, TFAM, PHC2, EIF3M, PDS5A, NDUFV2, RB1, ZCCHC8, LEMD2, LRRC59, RIF1, BTF3, SIN3A, FXR2, KLC1, MOV10, RABEP2, NOP53, STT3B, AGT, STT3A, LGALS3BP, SLC25A24, MTDH, POLR2K, SEC13, TMA7, TMED7, CCNL1, ERCC1, B2M, SUPT7L, SLAIN2, BYSL, VMA22, EMC7, STXBP2, BRCC3, AIP, AATF, ATP5MG, GSK3A, ABHD12, PTPN11, SBDS, C1QC, SRP54, A2M, TYMP, ACAD9, TMEM33, MAP1S, SEC63, ACOX1, AIF1, AMBP, YARS1, MED24, HDGF, TAF10, CDC42, WASF2, TTN, TAF9, HNRNPF, SRSF9, OSGEP, RALBP1, KTN1, SLC39A7, CSNK2B, GPLD1, PFDN2, PLEKHO2, NAA15, CBFB, PDCD6, PRKCA, SH3GLB1, STK26, C3, NFKBIE, SLC25A1, STAT2, SCFD1, SRRT, LRRFIP1, VPS36, PRKCD, CFHR1, XPNPEP1, PFKM, FAM32A, CLEC3B, MTSS1, SNRNP40, GSTK1, BUD23, TMEM214, KIF2A, YTHDF3, EXOSC8, CELF2, LSM12, PPP6C, SLTM, CLU, POLR2C, APOBEC3G, SF3B4, NAA20, PDIA4, FCN3, POLD2, BASP1, ATP5PF, HLA-C, PIGK, POLE3, YIPF5, EIF3J, ACTR3, GNB1, HPX, UBL5, PDCL3, GCDH, FCGRT, MTA1, NUCB1, TUBB8, DDX3X, OGT, PSMD6, LCP1, TSG101, MRPS23, OXSR1, S100A11, PTGR3, APOL1, GTF2B, CRTAP, CLINT1, VAPB, PBDC1, SERPINA4, BCKDK, TRMT11, TIMM13, SCAMP3, NUP50, PEX14, C5, AAK1, CHTOP, THOC3, CPN2, PRPF40A, DNAJC21, EIF2B2, PNN, SEPTIN11, PRKRA, RCC1, ARHGEF1, PSMC1, PSMD5, CYC1, PPP3CA, COXFA4, BRD2, SNW1, LEO1, KPNA4, ANK2, TRA2B, MRPS27, MED21, LSM2, QPCT, SEC11C, ADGRE5, MGST1, SETD3, BRI3BP, MRPS22, PSMD13, MED4, RBM3, CACYBP, RFC2, RBM23, PPP1R7, CCPG1, LRRC47, VPS4B, ERMP1, SMARCA2, PRDM11, IFIT2, NOP9, BIN2, PKN1, NT5DC2, F2, TCF25, PRMT3, BUB3, NCF2, AP3M1, PDLIM5, AP3S1, STK38L, PDHB, APOOL, HEXB, CDK11B, FGA, LPP, APMAP, TRIM56, PAIP1, GTF3C4, APEX1, EIF3K, NCBP1, DIAPH1, GOLGB1, GTF3C3, MED29, SMARCB1, PSMB3, ASH2L, MRPL53, CCDC88A, RALA, CDC20, CEP170, PSMD8, PPP2R5E, MARCKSL1, PLAUR, PIN4, AGPS, HACD3, TFIP11, BRMS1, SERPINB3, HP, PNPLA6, NCLN, IPO9, TBL1XR1, EHBP1L1, DCTD, TAF13, SKIC8, BMP2K, PRPF3, PURB, RASAL3, LGALS9, MRPL12, GEMIN6, GID8, GSPT1, APCS, SKAP2, TUBB3, OTX1, TFB2M, ARHGAP15, OPA1, CTSD, PPP1R12A, SELENOK, SUPT20H, OSBP, AP2B1, DBNL, ZBTB7B, APOM, SDCBP, PLD3, MIER1, WDR6, PSMA4, SCAMP2, CD14, PPIE, ANPEP, PDCD2, CARS1, IFT81, CWC27, PSMB1, GLIPR2, PIP4K2A, EIF4E, PLIN2, COPS5, PTRH2, CORO1B, GPS1, LYAR, BTD, GRWD1, DTX3L, SSR1, MTCH2, MLLT1, CP, LSM3, RAD23B, C8A, BCCIP, SARS1, SDAD1, ZBTB7A, LSM6, SH3BP1, THOC1, CSNK1D, CFI, NDUFS1, APOE, BUD31, WDR83, C1S, KRI1, APOD, WDR5, DDX19A, ARHGEF2, DENND3, PARP9, CBLL1, UGDH, AGO2, TGM2, SERF2, GTF2F2, DDOST, RHOA, UCHL5, MBD2, PSMD9, HSPB1, GOLM1, SEC11A, PPME1, SMC3, ANAPC4, GSN, SGF29, OAS3, DDX52, COMMD3, NELFCD, CMAS, CNP, PAF1, PLEC, NUSAP1, SF3B6, PLOD3, A1BG, ELMO1, DCAF7, CPVL, TFB1M, MCTS1, SAP30, ATP13A1, TUBB6, ABI2, DDX60, GEMIN7, MYH9, HMGB3, HSPA9, RFC5, AK9, TMEM109, ERAP1, DPY30, API5, SCAF8, C8G, DOCK8, HADHA, XPO7, S100A9, MED31, CFD, C8B, YY1, RFXANK, RFC1, MRPL55, DARS2, NUMB, DDX5, SF3A2, IKBKG, HNRNPUL2, ERGIC3, RAB7B, CDK2AP1, NOC4L, NVL, SLIRP, CCNK, CPSF1, ARPC2, PSMA5, ILKAP, TFG, UNK, CD36, NME4, SNTB1, PARVG, TSR2, KRTCAP2, DHX37, DNMT1, KLHDC4, COMMD5, DEK, MED9, ERP44, C1QA, APOBEC3F, TF, METTL13, ITIH2, FNDC3A, GORASP1, DHX36, PSMG1, ATP1B3, PHF5A, ARHGAP31, SNAP29, DOCK10, PON1, KCNAB2, TAF8, EXOSC2, MED15, TM9SF2, COPS8, EHD4, STAG2, TMED4, RPL3, ZRANB2, PCF11, PPP4R2, ACTR6, ZMAT2, CNOT1, INIP, HSD17B11, IGF2, SDF2L1, PFKL, PPHLN1, DSC1, UPF2, APOA1, SRPRA, PDCD10, PLOD1, MMAB, RIOK1, CNOT9, ARHGAP30, RTRAF, DGKZ, MRPL32, COPS4, RAE1, RAB5IF, SNX27, VPS29, XIAP, ATP2B1, UPF1, C1QB, HSPD1, PLCB2, SIKE1, ARID1A, SRPRB, NCKAP1L, MAT2B, ILF3, HSPA14, OTUD6B, RILPL2, DYNLRB1, AARS1, ZNF148, TRAF3IP3, RPL32, PPIL3, PICALM, CHP1, EEFSEC, FIS1, RASAL2, PBXIP1, RNF213, DYNLT2B, RABL3, CHMP2A, SEC22B, NAPA, IGF2R, TRIM25, ACTA1, HDGFL2, ATP6AP2, RAB14, TMED2, HMGB2, IDH2, PGLYRP2, CDC5L, LGALS1, FKBP8, RER1, TAF4, MOGS, EIF2A, TXLNA, MED22, ERGIC2, LMAN2L, TOP2A, HSP90AB1, PDHX, ACSL3, RBBP6, AAMP, HM13, WRAP53, SMARCE1, VPS26C, AFG3L2, COPE, STX4, BAG1, STK24, CPSF3, CLASP2, PSMC6, CNOT7, FKBP3, FN1, DOK3, NXT1, F9, ECM1, DOCK5, S100A4, CHMP4B, KPNA3, MYL1, COPS6, CAP1, PYM1, C4BPB, PPIL1, PRPF6, SLC16A3, SPOUT1, LGALS7, MED17, GC, HCLS1, UBE2G2, CDC123, SNRPG, SNX1, MMGT1, MED20, ESYT2, OASL, CREG1, LUC7L3, ITIH3, LIMD1, ARPC4, SUN1, EIF5, ABHD16A, HBS1L, ELOB, SRP68, SERPIND1, XPO5, MMP14, ORM1, EHD1, MED8, SASH3, HYPK, SAA4, RTN4, CNBP, SEC61A1, STRN, PPP1CA, IWS1, NDUFS2, HUWE1, PNISR, NDUFV1, CPOX, DHX29, SQOR, RHOG, ARRB2, SGPL1, RBM27, BCAP31, ANAPC5, PARP14, PROS1, WAS, CLCC1, CHID1, TCP1, NME3, DCUN1D1, TDRD3, MYO9B, AIMP2, ETFA, EIF3H, GNAI2, TRIM23, TMED10, CLK3, BNIP2, NIPBL, RPA3, CAT, GEMIN2, ZNG1A, TRMT10C, MAU2, RAB11FIP1, LPIN1, RECQL, FCER1G, USP10, ARMC8, RAC2, ATP5PD, ECHDC1, JCHAIN, ACADVL, PRAM1, CFL1, OSTF1, QKI, GTF2H1, TOLLIP, INPP5D, SEPTIN7, TFPI2, C4BPA, HABP2, PPIH, TYROBP, DDX42, RFC4, ELFN2, ODAD3, MESD, VTN, PNO1, MAIP1, YLPM1, PHF3, CHI3L1, GLYR1, LIMS1, TIMM8A, QPCTL, AP2M1, EDF1, EIF4E2, RIOK2, SAMHD1, BZW2, ZNF346, PLRG1, THUMPD1, MAP2K2, SF3B5, TAP2, IL4I1, GTF2H3, S100A6, UTP23, CCDC47, PRKAA1, APOB, TIMM10, TRAPPC6B, TKT, EPS15L1, GPNMB, LUZP1, TUBGCP2, ARPC1B, P3H1, SMAP2, NUP43, CTSS, SNX2, GLG1, GRSF1, BRD4, CDC23, CBX4, FRG1, DIDO1, DDX60L, DOK1, SMARCD1, TRMT112, MLEC, RACK1, BABAM2, TPI1, PML, PIH1D1, UXT, ZFPL1, RIGI, VAPA, SERPINF2, DNAJC9, SMU1, IKBIP, SERPINA6, PPP4C, ZC3H13, TOR1AIP1, POLR1B, TSLIG3A, CBL, PAXBP1, PPT1, AP3M2, COPZ1, SPCS1, PRKAR2A, SPAST, MRPS35, ST14, RNF40, CDC73, SNIP1, KLC4, SAMD9L, BTK, GARS1, GTPBP4, SYCP2, POLR2J, MYO1F, NPC2, ARF6, RNMT, GEMIN4, MED18, THOC6, PLEK, S100A7, RNASEH2C, STUB1, LETM1, TTR, PPA2, CTR9, TGFBI, MYO1E, DNTTIP1, ECHS1, CPSF7, CMPK1, FAM50A, MAP7D1, TMED5, PSME2, THOC5, ISCU, TRIP4, MAGT1, ENAH, NAA10
Column: 44318_2024_193_MOESM3_ESM.xlsx-Dataset_EV1-Gene

Paper: PMC11480453
